Paper: PMC10798517
Gene lists read by software from the paper's tables and supplementary files (Rummagene). Names were converted to human gene symbols, whatever the organism studied; row order is not kept.

Column: pone.0293731.s016.docx-0-Compounds; pone.0293731.s017.docx-0-Unnamed_0
Genes (8): C12orf57, C2, C3, C4A, C5, C6, C7, C9
